Paper: PMC9645325
Gene lists read by software from the paper's tables and supplementary files (Rummagene). Names were converted to human gene symbols, whatever the organism studied; row order is not kept.

Column: 12916_2022_2631_MOESM1_ESM.docx-5-Figure; 12916_2022_2631_MOESM1_ESM.docx-6-Figure
Caption: can be transmitted. The model has been quantified to represent the Dutch heterosexual network [**1**]  Additional file 1: Table S1. Duration model parameters and 1-year persistence for HPV16, HPV18, and HPVh5 as used in STDSIM. Table S2. Ranges of transmission probabilities and acquired immunity that resulted in acceptable model fits to prevalence data by type. Table S3. Simulated vaccination coverage by birth year and sex for the base case scenario. Table S4. Simulated scenarios main analyses. Table S5. List of figures that present the incident rates over time with their corresponding vaccination coverage. Table S6. List of vaccination coverages of all figures that present the NNR of each screening strategy by elimination year. Table S7. List of vaccination coverages of all figures that present the NNS of each screening strategy by elimination year. Table S8. Optimal screening strategies if random non-attendance is assumed Table S9. Optimal screening strategies if waning vaccination efficacy is assumed. Figure S1. Model predicted age specific HPV prevalence levels by type. Figure S2. Triage in the simulated cytology screening programme. Figure S3. Triage in the simulated HPV screening programme. Figures S4-S15. Predicted cervical cancer incidence rates in the Netherlands over the period 2020—2100 for the different screening scenarios. Vaccination coverages in separate figures. Figures S16-S27. Predicted NNR of cervical cancer screening in the Netherlands over the period 2022—2100 by the year in which elimination will be reached for that strategy. Vaccination coverages in separate figures. Figures S28-S39. Predicted NNS of cervical cancer screening in the Netherlands over the period 2022—2100 by the year in which elimination will be reached for that strategy. Vaccination coverages in separate figures
Genes (11): RPS16, RPS17, RPS18, RPS19, RPS20, RPS21, RPS23, RPS24, RPS25, RPS26, RPS27
